Source: Rummagene, which extracts columns of genes from supplementary tables. Genes are given as human symbols even where the study used another organism, and not in the table's order.

Genes (13): ESCO1, NAGS, ETNK2, AANAT, THNSL2, NAT2, ESCO2, HADHA, ASL, NAT8, GNPNAT1, HGSNAT, HADHB
Column: fonc-08-00013.nxml--Metabolite
Caption: all the enzymes related to their formation were analyzed using the free software REACTOME (**2**)  Enzymes related to metabolite accumulationTHNSL1GAMTNAT1ALDH6A1RBKSETNK1PHOSPHO1FGGYFatty acid synthase

Genes (8): NAT1, FGGY, THNSL1, PHOSPHO1, GAMT, ALDH6A1, ETNK1, RBKS
Column: fonc-08-00013.nxml--Related_enzymes

Genes (19): RBKS, ETNK2, ESCO1, ESCO2, NAT8, ASL, AANAT, FASN, NAT2, HGSNAT, ETNK1, PHOSPHO1, NAT1, ALDH6A1, GAMT, HADHB, NAGS, GNPNAT1, HADHA
Column: data_sheet_1.docx-0-Related_enzymes
Caption: Click here for additional data file

Paper: PMC5801303
